Source: Rummagene, which extracts columns of genes from supplementary tables. Genes are given as human symbols even where the study used another organism, and not in the table's order.

Genes (18): CALR3 IHO1 ANKRD45 ADAM2 CAGE1 ARMC3 AKAP3 AKAP4 ATAD2 CABYR ADAM29 CCDC110 ARX CCDC33 BRDT ACTL8 REC114 KNL1
Column: KONI_A_1824642_SM6601.docx-0-ACRBP
Caption: Supplemental Material  Click here for additional data file

Genes (18): CRISP2 CPXCR1 MIA2 CEP55 CCNA1 CT45A1 CT45A5 COX6B2 CTCFL CEP290 CT47A1 CTNNA2 CCDC83 CT45A3 CSAG1 CTAGE1 CT47B1 CT47A2
Column: KONI_A_1824642_SM6601.docx-0-CCDC62
Caption: Supplemental Material  Click here for additional data file

Genes (19): GAGE1 FATE1 DPPA2 GAGE12H DCAF12 FAM133A DKKL1 FBXO39 FMR1NB ELOVL4 DNAJB8 CT83 DDX53 DMRT1 FTHL17 EPPIN DDX43 TENT5D GAGE12C
Column: KONI_A_1824642_SM6601.docx-0-CXorf48
Caption: Supplemental Material  Click here for additional data file

Genes (18): IGSF11 GAGE2A HSPB9 GAGE13 KDM5B KIF20B HORMAD1 GPATCH2 BLTP2 HORMAD2 LDHC KIF2C GPAT2 LIPI HEMGN IGF2BP3 IL13RA2 LEMD1
Column: KONI_A_1824642_SM6601.docx-0-GAGE12J
Caption: Supplemental Material  Click here for additional data file

Genes (19): MAGEA11 MAGEB3 MAGEA9B MAGEA4 MAGEA3 MAGEA12 LY6K MAGEB4 MAGEA8 MAGEB2 MAGEB6 LYPD6B MAGEA1 MAGEA2 MAGEA2B MAEL MAGEA6 MAGEB1 MAGEA10
Column: KONI_A_1824642_SM6601.docx-0-LUZP4
Caption: Supplemental Material  Click here for additional data file

Genes (20): NLRP4 NUF2 NR6A1 ODF2 PAGE3 CIMAP1A PAGE5 PASD1 PAGE2 ODF4 MAGEC2 OIP5 PAGE4 MAGEC3 OTOA PAGE1 ODF1 MORC1 PAGE2B NOL4
Column: KONI_A_1824642_SM6601.docx-0-MAGEC1
Caption: Supplemental Material  Click here for additional data file

Genes (20): POTEA POTED RGS22 PRSS54 PLAC1 RBM46 POTEC POTEG PRM1 PIWIL1 ROPN1 PIWIL2 PRAME RNF17 POTEH PRM2 PRSS50 PTPN20 PRSS55 POTEE
Column: KONI_A_1824642_SM6601.docx-0-PBK
Caption: Supplemental Material  Click here for additional data file

Genes (20): SPATA19 SPAG17 SPEF2 SPANXA2 SPANXN5 SAGE1 SPAG1 SPANXN2 SPAG4 SPANXN1 SPANXN4 SPACA3 SPA17 SPANXN3 SLCO6A1 SPANXD SEMG1 SPAG8 SPAG6 SPAG9
Column: KONI_A_1824642_SM6601.docx-0-RQCD1
Caption: Supplemental Material  Click here for additional data file

Genes (18): TEKT5 SYCE1 SSX4 SSX2B TDRD1 SSX2 SYCP1 TDRD6 TEX14 SSX3 SSX1 TEX15 SSX5 SSX4B TAF7L TFDP3 TEX101 SSX7
Column: KONI_A_1824642_SM6601.docx-0-SPO11
Caption: Supplemental Material  Click here for additional data file

Genes (18): TTK TMPRSS12 TULP2 TSGA10 ZNF165 TPPP2 TSPY2 XAGE2 XAGE1B TPTE TMEFF2 XAGE5 TMEFF1 TSSK6 XAGE3 TSPY3 TMEM108 CBLL2
Column: KONI_A_1824642_SM6601.docx-0-THEG
Caption: Supplemental Material  Click here for additional data file

Genes (17): CBL U2AF1 IDH1 EZH2 SF3B1 RUNX1 KRAS SETBP1 IDH2 FLT3 TP53 JAK2 ASXL1 NRAS ZRSR2 TET2 DNMT3A
Column: KONI_A_1824642_SM6601.docx-1-Gene
Caption: Supplemental Material  Click here for additional data file

Genes (35): CT47B1 ADAM29 CPXCR1 CALR3 CT47A1 CCDC110 CCDC62 IHO1 CCNA1 AKAP3 COX6B2 CEP290 CTAGE1 CAGE1 BRDT CRISP2 ATAD2 CT45A1 ACRBP ADAM2 CT47A2 ACTL8 ANKRD45 ARMC3 AKAP4 CT45A3 CCDC33 CABYR KNL1 CCDC83 REC114 CSAG1 CT45A5 CEP55 ARX
Column: KONI_A_1824642_SM6601.docx-4-Gene
Caption: Supplemental Material  Click here for additional data file

Genes (38): DDX43 GAGE12C GAGE12H DNAJB8 FTHL17 DKKL1 FAM133A DDX53 CT83 GAGE1 GAGE2A HSPB9 KDM5B MIA2 HORMAD1 CTCFL CTNNA2 CT55 GAGE12J GPATCH2 GPAT2 KIF20B EPPIN DMRT1 FATE1 BLTP2 HEMGN DPPA2 TENT5D IGF2BP3 FBXO39 FMR1NB ELOVL4 IGSF11 GAGE13 HORMAD2 IL13RA2 DCAF12
Column: KONI_A_1824642_SM6601.docx-4-Gene_1
Caption: Supplemental Material  Click here for additional data file

Genes (36): NR6A1 MAGEA10 MAEL MAGEA12 MAGEB6 ODF2 OIP5 LEMD1 NLRP4 MAGEA2B MAGEC1 MAGEA11 MAGEA6 MAGEA9B LDHC MAGEA3 LYPD6B LY6K KIF2C MAGEB1 MAGEA4 MAGEB3 LIPI MAGEA2 LUZP4 MAGEC3 MAGEC2 ODF4 MAGEA1 CIMAP1A NUF2 MORC1 MAGEB2 ODF1 MAGEA8 MAGEB4
Column: KONI_A_1824642_SM6601.docx-4-Gene_2
Caption: Supplemental Material  Click here for additional data file

Genes (39): SPAG6 OTOA SPAG17 PRSS50 SPATA19 SPA17 RNF17 PRM1 POTEE SPAG1 PIWIL2 CNOT9 RGS22 SPAG9 SPANXN2 PAGE2 POTEG SPANXN5 SEMG1 PAGE1 SAGE1 SPAG4 SPEF2 SPACA3 PBK PLAC1 POTEH POTEA POTED PIWIL1 PRAME PAGE4 PASD1 POTEC SPAG8 PAGE2B SLCO6A1 PTPN20 PAGE5
Column: KONI_A_1824642_SM6601.docx-4-Gene_3
Caption: Supplemental Material  Click here for additional data file

Genes (35): ZNF165 TAF7L TSSK6 SPO11 SSX4 TMEFF1 SYCP1 SSX4B TPPP2 TMEFF2 TSPY2 SSX1 SSX3 TEKT5 TDRD1 SSX7 TSPY3 SPMAP2 TMEM108 TEX15 SSX2B TSGA10 XAGE2 TEX14 SSX2 SYCE1 TPTE XAGE3 TFDP3 CBLL2 TDRD6 SSX5 TEX101 TTK TULP2
Column: KONI_A_1824642_SM6601.docx-4-Gene_4
Caption: Supplemental Material  Click here for additional data file

Genes (5): ADAM29 CT47B1 CT47A2 CCDC83 CT47A1
Column: KONI_A_1824642_SM6601.docx-5-ACTL8
Caption: Supplemental Material  Click here for additional data file

Genes (6): TENT5D LEMD1 DNAJB8 FTHL17 HORMAD2 CT55
Column: KONI_A_1824642_SM6601.docx-5-CTCFL
Caption: Supplemental Material  Click here for additional data file

Genes (6): LUZP4 MAGEB2 MAGEB1 MAGEB6 MAGEA12 MAGEA11
Column: KONI_A_1824642_SM6601.docx-5-LOC647107
Caption: Supplemental Material  Click here for additional data file

Genes (6): SLCO6A1 CIMAP1A ODF4 PASD1 SPO11 SPATA19
Column: KONI_A_1824642_SM6601.docx-5-MAGEC3
Caption: Supplemental Material  Click here for additional data file

Genes (18): MAGEA11 SPANXN5 SYCE1 BRDT CRISP2 SSX7 SYCP1 TFDP3 MAGEA9B MAGEB6 FATE1 MAGEA3 MAGEA6 MAGEB4 GAGE13 CT45A3 MAGEA10 SPO11
Column: KONI_A_1824642_SM6601.docx-6-Gene
Caption: Supplemental Material  Click here for additional data file

Paper: PMC7553508
